Gene lists read by software from the paper's tables and supplementary files (Rummagene). Names were converted to human gene symbols, whatever the organism studied; row order is not kept.

Genes (9): CTSS, CYCS, DDX3X, DYNLL1, GNAI2, LGALS1, RPS29, TMBIM6, TUBA1A
Column: 12885_2025_Article_15355.nxml--Gene; 12885_2025_15355_MOESM4_ESM.xlsx-new_co_df-TableS3_Model_Coefficients

Paper: PMC12751921
